Paper: PMC10611716 (part 1 of 2)
Gene lists read by software from the paper's tables and supplementary files (Rummagene). Names were converted to human gene symbols, whatever the organism studied; row order is not kept.

Column: 41467_2023_42342_MOESM6_ESM.xlsx-Source_for_Table_1-Unnamed_53
Caption: To explore the dependencies of the NAA**3**  Supplementary Data 3
Genes (25): ADNP, ADNP2, ANK2, ARHGAP31, ARID4B, ATXN2L, DIS3, DPYSL5, EBF3, IST1, ITM2A, MAP7D3, MCRIP2, NDUFB1, NOP10, NUDT3, NUP133, RPRD2, RPS6, RPS7, SPIN1, SSBP3, SSBP4, TOMM7, UBE2M

Column: 41467_2023_Article_42342.nxml--Protein
Caption: All three subunits were important for Nt-acetylation of different NatC-type substrates, including the protein IST**1**  Human NatC substrates identified in HAP1 cells using SCX-based N-terminal proteomicsWTSSBP3AcDCEBF3NUP133ADNP2ADNPRPS7UBE2MDPYSL5IST1ATXN2LDIS3MAP7D3ANK2ITM2ASSBP4MCRIP2
Genes (16): ADNP, ADNP2, ANK2, ATXN2L, DIS3, DPYSL5, EBF3, IST1, ITM2A, MAP7D3, MCRIP2, NUP133, RPS7, SSBP3, SSBP4, UBE2M

Column: 41467_2023_42342_MOESM9_ESM.xlsx-Diff_ident_proteins-Unnamed_2
Caption: to mass spectrometry analysis, we identified the Drosophila orthologues of human and yeast NAA35/Mak10 (CG40**6**)  Supplementary Data 6
Genes (36): ATP5F1A, ATP5F1B, CCT4, CRYAB, CTSD, CTSF, CTSV, DLG5, DNAJA4, EEF1A2, NAA30, NAA38, NEURL1B, NME1, NPM3, PDHB, PKM, RACK1, RPL11, RPL37, RPS10, RPS19, RPS27, RPS29, RPS3, RPS5, RPS7, RPS8, RPSA, SLC25A4, TCP1, TUBA1A, TUBA3D, TUBB4B, UQCRC2, VCP

Column: 41467_2023_42342_MOESM7_ESM.xlsx-ANOVA_FDR_0_01-Gene_names; 41467_2023_42342_MOESM7_ESM.xlsx-Shared_ANOVA_and_Pairwise-Total_ANOVA_FDR_0_01_440
Caption: performed label-free quantitative (LFQ) proteomics on HAP1 WT and NatC KO cells. We identified **4**  Supplementary Data 4
Genes (430): ABCE1, ACADS, ACSL3, ACSL4, ACTL8, ACTN1, ACTN4, ADAR, ADH5, ADK, AGL, AHNAK, AK2, AKAP12, AKAP8L, AKR1C1, ALDH18A1, ALDH1A2, ALDH7A1, ALDH9A1, ANK2, ANXA1, ANXA5, APOE, APRT, ARCN1, ARHGDIA, ARID3B, ARL8B, ASPH, ATAD1, ATAD2, ATIC, ATP1B3, ATP2A2, ATP2B4, ATP2C1, ATPAF1, AURKA, BAG5, BCAM, BLMH, BOLA2, BST2, CA2, CAD, CAND1, CAPN1, CAPNS1, CARHSP1, CAV1, CBR1, CCAR2, CCDC59, CCNB1, CD2BP2, CD70, CDC37, CDC73, CDH6, CELF2, CFL1, CISD2, CKB, CLIC4, CLN6, CLNS1A, CMPK1, CNDP2, CNP, COA7, COMT, COPS8, CORO1A, COX7A2, CPD, CPT1A, CPVL, CSRP2, CSTB, CTSB, CTSC, CTSD, CTSV, CYB5R3, CYP2S1, DARS2, DAZAP1, DBN1, DCPS, DCXR, DDX3X, DENR, DIS3, DKC1, DLST, DNAJB12, DNASE2, DPYSL2, DSG2, DSTN, DUSP9, DUT, EARS2, ECI1, EEF1A2, EEF1B2, EEF1D, EFHD2, ENDOG, ENO2, EPB41L2, EPB41L5, EPN1, EPPK1, EPRS1, ERAP1, ERBIN, ERP29, ESD, ETHE1, ETNK1, F3, FABP5, FAR1, FARSA, FARSB, FASN, FH, FKBP1A, FKBP9, FLAD1, FLNA, FLNC, FMR1, FN1, FSCN1, FTO, G6PD, GALNT2, GART, GCN1, GDI2, GFM1, GGCT, GGH, GLO1, GLOD4, GNAI2, GNB1, GNS, GOLGA2, GON7, GOPC, GOT1, GPC4, GPD2, GPI, GRN, GTF2F2, H1-10, HACL2, HADH, HERC1, HINT2, HK1, HK2, HLA-C, HMG20A, HMGB3, HNRNPDL, HPSE, HSD17B4, HSPA14, HSPA4, HSPH1, HYPK, IARS2, IDH1, IDH2, IFI16, IGF2R, ILF3, IMMT, IMPDH2, INA, INF2, IQGAP2, IQGAP3, ISOC1, ITGB1, IWS1, KCTD5, KDM2A, KHDRBS1, KIF1A, KRT18, KTI12, KTN1, LAMP1, LAMTOR1, LAMTOR5, LAP3, LARS1, LCLAT1, LDHA, LDHB, LGALS1, LGALS3BP, LIMA1, LIN28A, LPCAT1, LTA4H, LUC7L, LYPLA1, MACROH2A1, MACROH2A2, MAD2L1, MAOA, MAPRE1, MARS2, MAT2A, MAVS, MAX, MBNL1, MCM5, MCTS1, MDH1, MDK, ME2, METAP2, MIPEP, MMUT, MOV10, MPDU1, MPHOSPH10, MRPS30, MSH6, MTCH2, MTPN, MYH10, MYH9, MYL12B, MYO1B, MYOF, NACA, NACC1, NAMPT, NAP1L1, NAPA, NASP, NCAPD2, NDUFA9, NDUFS1, NDUFS2, NDUFV1, NES, NFKB2, NHEJ1, NNT, NQO1, NSA2, NUCB2, NUDT12, NUDT5, NUDT9, NUSAP1, NUTF2, OCIAD1, OGDH, OGFOD1, OPA1, PAFAH1B1, PAICS, PAK2, PAK4, PARP1, PAWR, PCK2, PDCD11, PDCD6IP, PDE12, PDHB, PDIA3, PDLIM1, PDS5A, PFDN2, PFKL, PFKP, PFN1, PGAM1, PGK1, PGM2, PKP2, PLAA, PLCB3, PLCD1, PLEC, PLOD1, PM20D2, PML, PNP, PNPT1, PODXL, POGZ, POLD1, POLR1E, POU5F1, PPA1, PPA2, PPIA, PPP1R14B, PPP6R3, PRDX1, PRDX2, PROCR, PRPSAP2, PSMA1, PSMC5, PSMC6, PSMD11, PTBP2, PTPRF, PYCR1, PYGB, PYGL, RAB2A, RANBP2, RAP1B, RB1, RBBP6, RBM39, RCC1, RCN2, RCOR1, REXO4, RHOG, RNF126, RNH1, RNPEP, RPL22L1, RRAS2, RRM2, RTCB, RTN4, RUVBL1, RUVBL2, SAMM50, SATB1, SBNO1, SCML2, SCO2, SCRIB, SDF2L1, SEC24B, SEPTIN9, SERPINB9, SERPINH1, SHPK, SLC25A16, SLC25A5, SLC2A1, SLC3A2, SLC7A3, SNCA, SND1, SOD1, SORD, SPECC1L, SPEN, SPTBN2, SQSTM1, SRM, SRP9, SSR4, STAM, STMN1, STRAP, STX7, SUCLG2, SYNCRIP, TAGLN2, TAMM41, TBCD, TBCE, TFAP2C, TIMM8A, TJP1, TMEM43, TMX3, TOMM6, TP53, TP53BP1, TPI1, TPM4, TPT1, TRIM25, TRIP12, TTI1, TTLL12, TUBA4A, TUBB3, TUBB4A, TXNDC12, TXNDC17, TXNDC5, TXNRD1, TXNRD2, UBE2K, UBE2M, UBE2O, UBE2S, UCHL1, UCK2, UGP2, UQCRC1, UQCRC2, USP10, VARS1, VASP, VBP1, VIM, VPS29, VRK1, WARS1, XRCC1, YME1L1, YWHAB, YWHAQ, ZYX

Column: 41467_2023_42342_MOESM7_ESM.xlsx-ANOVA_FDR_0_05-Gene_names
Caption: performed label-free quantitative (LFQ) proteomics on HAP1 WT and NatC KO cells. We identified **4**  Supplementary Data 4
Genes (1053): AAMP, AASDHPPT, AASS, ABCB10, ABCC4, ABCE1, ABRACL, ACACA, ACAD9, ACADS, ACAT2, ACLY, ACO1, ACOT7, ACOT9, ACP1, ACSL1, ACSL3, ACSL4, ACTL6A, ACTL8, ACTN1, ACTN4, ACTR3, ADAR, ADH5, ADK, ADSL, ADSS2, AGL, AGPS, AHCY, AHCYL1, AHNAK, AIMP2, AIP, AK2, AK3, AKAP12, AKAP8L, AKR1B1, AKR1C1, AKR7A2, ALDH18A1, ALDH1A2, ALDH1B1, ALDH7A1, ALDH9A1, ALDOC, ALPL, ANAPC1, ANK2, ANP32A, ANP32E, ANXA1, ANXA5, AP2B1, AP3D1, APEH, API5, APMAP, APOE, APRT, ARCN1, ARF1, ARFIP2, ARG2, ARHGDIA, ARID3A, ARID3B, ARIH1, ARL1, ARL8B, ARMC6, ARPC1A, ARPC4, ASPH, ATAD1, ATAD2, ATIC, ATP13A1, ATP1A1, ATP1B3, ATP2A2, ATP2B4, ATP2C1, ATP5F1B, ATP5F1C, ATP5F1D, ATP6V0C, ATPAF1, ATR, ATXN2L, AURKA, BAG5, BCAM, BCCIP, BCKDHA, BCKDHB, BCS1L, BLMH, BOLA2, BPNT2, BRCC3, BST2, BUB3, CA2, CAD, CADM1, CALD1, CALR, CALU, CAND1, CANX, CAP1, CAPN1, CAPNS1, CAPRIN1, CAPZA1, CARHSP1, CARM1, CAV1, CBR1, CBS, CBX5, CCAR2, CCDC59, CCNB1, CCNT1, CCT2, CCT4, CCT8, CD109, CD2BP2, CD59, CD70, CD99, CDC37, CDC50A, CDC5L, CDC73, CDH6, CDK1, CDK2AP1, CELF2, CENPP, CEP170, CETN2, CFL1, CGAS, CHAMP1, CHCHD6, CHD3, CHD4, CHD7, CHORDC1, CISD2, CIT, CKAP4, CKB, CKMT1A, CLIC1, CLIC4, CLN6, CLNS1A, CLPB, CLPTM1, CLTA, CLTB, CLUH, CMPK1, CNDP2, CNN2, CNN3, CNNM3, CNOT1, CNOT9, CNP, CNPY2, COA7, COLGALT1, COMT, COPS4, COPS7A, COPS8, CORO1A, CORO1C, COX20, COX7A2, COX7A2L, CPD, CPSF3, CPSF7, CPT1A, CPT2, CPVL, CS, CSE1L, CSK, CSNK1E, CSNK2B, CSRP2, CSTB, CSTF1, CSTF3, CTBP1, CTH, CTPS1, CTSB, CTSC, CTSD, CTSV, CUL2, CUL4A, CUTC, CYB5R3, CYP2S1, CYP51A1, DARS2, DAZAP1, DBN1, DCAKD, DCPS, DCTPP1, DCXR, DDAH1, DDB1, DDRGK1, DDX10, DDX17, DDX18, DDX20, DDX31, DDX3X, DDX46, DDX50, DDX6, DENR, DERL1, DESI2, DHTKD1, DHX16, DHX8, DHX9, DIAPH1, DIMT1, DIP2B, DIS3, DKC1, DLAT, DLST, DNAAF5, DNAJB12, DNAJC10, DNAJC11, DNAJC13, DNAJC19, DNAJC3, DNAJC9, DNASE2, DNM1L, DNM2, DPF2, DPH5, DPM3, DPP3, DPYSL2, DPYSL5, DSG2, DSTN, DUSP9, DUT, DYNC1I2, DYNC1LI2, EARS2, ECH1, ECI1, ECI2, EDC3, EDF1, EEF1A2, EEF1B2, EEF1D, EEF1E1, EEF2, EFHD2, EFNB1, EIF1, EIF2B3, EIF3A, EIF3B, EIF3D, EIF3G, EIF3J, EIF4G1, EIF4H, EIF5B, ELAC2, EMD, ENDOG, ENO2, ENY2, EPB41L2, EPB41L5, EPHX1, EPN1, EPPK1, EPRS1, ERAP1, ERBIN, ERP29, ESD, ESYT1, ETF1, ETHE1, ETNK1, EXOSC10, EXOSC3, EXOSC5, EXOSC7, EXOSC8, F11R, F3, FABP5, FADS2, FAF2, FAIM, FAR1, FARSA, FARSB, FASN, FASTKD2, FBLL1, FCF1, FDPS, FECH, FEN1, FH, FKBP1A, FKBP3, FKBP9, FLAD1, FLNA, FLNC, FLOT1, FLOT2, FMR1, FN1, FN3K, FSCN1, FTO, G3BP2, G6PD, GALNT2, GART, GATD3, GCN1, GCSH, GDI1, GDI2, GFM1, GGCT, GGH, GHITM, GIT1, GLA, GLB1, GLO1, GLOD4, GLRX3, GLRX5, GLS, GLYR1, GMPS, GNA11, GNAI1, GNAI2, GNB1, GNB2, GNG10, GNL3, GNPAT, GNPDA1, GNS, GOLGA2, GOLPH3, GON7, GOPC, GOT1, GPATCH4, GPC4, GPD2, GPI, GPX8, GRB2, GRN, GRPEL1, GSR, GTF2E1, GTF2F1, GTF2F2, GTF2H4, GTF3C4, H1-10, HACD3, HACL2, HADH, HBS1L, HCFC1, HDAC1, HDAC2, HDGFL2, HDHD5, HECTD1, HERC1, HEXB, HINT2, HK1, HK2, HLA-A, HLA-C, HMBS, HMG20A, HMGA1, HMGB3, HMGN5, HNRNPC, HNRNPDL, HNRNPF, HNRNPH2, HNRNPLL, HPRT1, HPSE, HSD17B12, HSD17B4, HSDL1, HSPA14, HSPA4, HSPB1, HSPD1, HSPH1, HTRA2, HYPK, IARS1, IARS2, IDH1, IDH2, IDH3G, IFI16, IFI30, IGF2BP1, IGF2BP3, IGF2R, IL13RA2, ILF3, IMMT, IMPDH2, INA, INF2, INTS4, IPO11, IPO4, IPO7, IPO9, IQGAP2, IQGAP3, IRF2BP1, ISG15, ISOC1, ITGAV, ITGB1, ITGB5, ITPA, IWS1, JPT1, KARS1, KCTD5, KDM2A, KHDRBS1, KIF11, KIF1A, KIF20A, KRR1, KRT18, KTI12, KTN1, L2HGDH, LAMP1, LAMTOR1, LAMTOR2, LAMTOR5, LAP3, LARS1, LARS2, LCLAT1, LDHA, LDHB, LGALS1, LGALS3BP, LIMA1, LIN28A, LMF2, LMNA, LPCAT1, LRCH2, LRPPRC, LRRC47, LRRC59, LSM2, LSM7, LTA4H, LUC7L, LUZP1, LYPLA1, MACROH2A1, MACROH2A2, MAD1L1, MAD2L1, MAGED2, MAOA, MAP1B, MAPRE1, MARCHF5, MARCKS, MARS2, MAT2A, MAT2B, MAVS, MAX, MBNL1, MBOAT7, MCCC2, MCM2, MCM3, MCM5, MCM6, MCTS1, MDH1, MDK, ME2, MED1, MEMO1, MESD, METAP2, METTL15, MFAP1, MFN2, MIPEP, MIX23, MLEC, MMGT1, MMS19, MMUT, MOV10, MPDU1, MPHOSPH10, MRI1, MRM3, MRPL13, MRPL14, MRPL18, MRPL2, MRPL21, MRPL28, MRPL3, MRPL30, MRPL37, MRPL39, MRPL4, MRPL41, MRPL44, MRPL46, MRPL50, MRPS15, MRPS23, MRPS30, MSH6, MT-CO1, MT-CO2, MT-ND2, MT-ND5, MTA1, MTAP, MTCH2, MTFP1, MTHFD1, MTOR, MTPN, MTREX, MTX2, MYH10, MYH9, MYL12B, MYO1B, MYO1C, MYOF, NACA, NACC1, NAMPT, NAP1L1, NAP1L4, NAPA, NARS1, NASP, NAXE, NCAPD2, NCAPH, NDC1, NDUFA10, NDUFA7, NDUFA9, NDUFAF2, NDUFB6, NDUFS1, NDUFS2, NDUFS3, NDUFS5, NDUFV1, NECTIN2, NEDD8, NELFB, NELFE, NES, NFKB2, NFS1, NFU1, NHEJ1, NLN, NNT, NOP58, NOSIP, NPC1, NPC2, NPEPPS, NQO1, NSA2, NSDHL, NSUN2, NT5C, NUBP2, NUCB1, NUCB2, NUDC, NUDT12, NUDT21, NUDT5, NUDT9, NUMA1, NUP210, NUP54, NUP62, NUSAP1, NUTF2, NXN, OARD1, OCIAD1, OGA, OGDH, OGFOD1, OPA1, OSBP, OXSM, P4HA1, P4HB, PA2G4, PABPN1, PAFAH1B1, PAICS, PAIP1, PAK1IP1, PAK2, PAK4, PALM, PALM3, PAM16, PARK7, PARP1, PARP2, PAWR, PBDC1, PBK, PCGF6, PCK2, PCLAF, PDCD11, PDCD6, PDCD6IP, PDCL3, PDE12, PDHA1, PDHB, PDIA3, PDIA4, PDLIM1, PDLIM7, PDS5A, PEG10, PEPD, PFAS, PFDN2, PFKL, PFKP, PFN1, PFN2, PGAM1, PGK1, PGLS, PGM2, PHGDH, PHPT1, PIAS1, PIGS, PIN1, PITRM1, PKP2, PLAA, PLCB3, PLCD1, PLEC, PLEKHA5, PLOD1, PLS3, PM20D2, PML, PMPCA, PMPCB, PMVK, PNP, PNPT1, PODXL, POGZ, POLD1, POLR1E, POLR2L, POP1, POR, POU5F1, PPA1, PPA2, PPHLN1, PPIA, PPID, PPOX, PPP1R12A, PPP1R14B, PPP1R7, PPP2R1B, PPP2R2A, PPP2R5C, PPP4C, PPP6R3, PRCP, PRDX1, PRDX2, PRDX4, PRDX5, PREP, PRKAR2A, PRKCSH, PROCR, PRPF40A, PRPF8, PRPSAP2, PRSS12, PSEN1, PSIP1, PSMA1, PSMB1, PSMC2, PSMC3, PSMC5, PSMC6, PSMD11, PSMD12, PSMD4, PSMG1, PTBP1, PTBP2, PTBP3, PTCD3, PTMS, PTPRF, PTRH2, PUDP, PUF60, PVR, PWP1, PYCR1, PYCR2, PYGB, PYGL, QPRT, RAB14, RAB1B, RAB2A, RAB7A, RACGAP1, RANBP1, RANBP2, RANGAP1, RAP1B, RAP1GDS1, RARS2, RAVER1, RB1, RBBP6, RBM17, RBM22, RBM25, RBM3, RBM39, RBM5, RBM7, RBP1, RBPMS2, RCC1, RCC2, RCN2, RCN3, RCOR1, RENBP, REXO4, RFC3, RHOG, RHOT2, RIDA, RIF1, RMND1, RNF126, RNH1, RNMT, RNPEP, RPA3, RPL22L1, RPL26L1, RPL28, RPN1, RPRD2, RPS29, RRAS2, RRBP1, RRM1, RRM2, RTCB, RTN4, RUVBL1, RUVBL2, SAE1, SAFB2, SAMHD1, SAMM50, SART1, SART3, SATB1, SBNO1, SCAF4, SCAMP2, SCD, SCML2, SCO1, SCO2, SCRIB, SDF2L1, SDHC, SEC13, SEC22B, SEC24B, SEC24C, SEC61B, SEPTIN2, SEPTIN7, SEPTIN9, SERPINB6, SERPINB9, SERPINH1, SF3A1, SF3B1, SF3B6, SGTA, SH3BGRL, SHPK, SIN3A, SLC19A1, SLC1A5, SLC25A15, SLC25A16, SLC25A22, SLC25A24, SLC25A4, SLC25A5, SLC25A6, SLC27A2, SLC2A1, SLC3A2, SLC4A7, SLC7A3, SMARCA1, SMARCB1, SMS, SNAP23, SNCA, SND1, SNRPD1, SNRPD2, SNTB2, SOD1, SORD, SPC25, SPECC1, SPECC1L, SPEN, SPOUT1, SPR, SPTBN2, SPTLC2, SQSTM1, SRM, SRP68, SRP9, SRRM1, SRRM2, SSR4, STAM, STAT3, STMN1, STRAP, STX17, STX7, STXBP1, SUCLG2, SUN2, SUPV3L1, SYNCRIP, SYNJ2BP, TAGLN2, TAMM41, TARS1, TARS2, TBCD, TBCE, TCEA1, TCP1, TECR, TFAP2C, THEM4, THOC5, TIA1, TIMM50, TIMM8A, TJP1, TJP2, TLN1, TM9SF2, TM9SF3, TMED10, TMED4, TMEM126A, TMEM14C, TMEM192, TMEM205, TMEM41B, TMEM43, TMX3, TOMM22, TOMM40, TOMM6, TP53, TP53BP1, TPBG, TPD52, TPD52L2, TPI1, TPM1, TPM4, TPP2, TPT1, TRAP1, TRIM24, TRIM25, TRIP12, TRIR, TRRAP, TTI1, TTLL12, TTYH3, TUBA4A, TUBB3, TUBB4A, TXLNA, TXLNG, TXNDC12, TXNDC17, TXNDC5, TXNRD1, TXNRD2, UBA1, UBA2, UBE2K, UBE2M, UBE2O, UBE2S, UBE2T, UBQLN2, UBR4, UBR5, UBXN1, UCHL1, UCK2, UGDH, UGP2, UHRF1, UQCRB, UQCRC1, UQCRC2, UQCRH, USO1, USP10, USP3, USP5, USP7, UTP14A, UTP25, VARS1, VASP, VBP1, VCL, VIM, VPS29, VRK1, WARS1, WARS2, WBP11, WDHD1, WDR12, WDR75, WDR76, WRNIP1, XPO1, XRCC1, XRCC6, YARS2, YME1L1, YWHAB, YWHAG, YWHAQ, ZC3H13, ZC3H15, ZC3H4, ZFR, ZNF428, ZNF512, ZNF592, ZYX

Column: 41467_2023_42342_MOESM7_ESM.xlsx-Pairwise_enriched_FDR_0_01-Gene_name; 41467_2023_42342_MOESM7_ESM.xlsx-Pairwise_enriched_FDR_0_01-NatC_KO_input_355; 41467_2023_42342_MOESM7_ESM.xlsx-Shared_ANOVA_and_Pairwise-Pairwise_FDR_0_01_enriched_355
Caption: performed label-free quantitative (LFQ) proteomics on HAP1 WT and NatC KO cells. We identified **4**  Supplementary Data 4
Genes (347): ACBD3, ACIN1, ACSL3, ACTN1, ACTN4, AIP, AKAP12, AKAP8L, AKR1C1, ANXA1, APOE, APP, ARG2, ARID3A, ARID3B, ASF1B, ATF7IP, ATP1A1, ATP1B3, ATP5ME, ATXN2L, BASP1, BAX, BCAM, BCAP31, BCLAF1, BICD2, BRK1, BST2, CALD1, CALR, CALU, CANX, CAV1, CBX5, CCAR2, CCDC59, CCNB1, CD2BP2, CD59, CD99, CDC50A, CDH6, CELF2, CHAMP1, CHCHD4, CHD7, CHP1, CHTOP, CISD2, CKAP4, CLTA, CLTB, CNPY2, CNPY3, COA3, COMT, COPS5, COX17, COX20, COX4I1, COX6C, CPVL, CRNKL1, CSNK1E, CSNK2B, CSRP2, CTSD, CTSV, CWC15, CYCS, DBN1, DCAKD, DDX17, DDX46, DENR, DERL1, DHCR7, DKC1, DNAH9, DNAJC10, DNASE2, DPF2, DPM3, DSG2, DYNC1I2, DYNLL2, EBNA1BP2, EBP, EFHD2, EMC6, EMD, ENAH, ENDOG, ENO2, EPN1, ERAP1, ERG28, ERP29, EWSR1, FECH, FEN1, FLNC, FN1, FXR2, G6PD, GATAD2A, GCDH, GCSH, GGCT, GHITM, GNA13, GNAI2, GNAI3, GNB1, GNG10, GNG12, GOLGA2, GPC4, GPD2, GRB2, GRN, GRPEL1, GTSF1, HACD3, HCLS1, HDGFL2, HINT2, HMGA1, HPSE, HSPE1, IGF2BP1, ILF3, INA, ISY1, ITGB1, ITM2B, IWS1, JAM3, KCTD5, KHDRBS1, KIF1A, KNOP1, KRAS, KRI1, KRT18, KTN1, LAMC1, LAMP1, LAMTOR1, LAMTOR4, LBR, LGALS1, LGALS3BP, LIMA1, LIN28A, LMF2, LMNA, LMNB1, LMNB2, LRPAP1, LRRC59, MAD1L1, MARCKS, MAVS, MAX, MAZ, MDK, MESD, METAP2, MFAP1, MFN2, MLEC, MOV10, MPDU1, MRPS5, MRPS7, MTDH, MYDGF, MYH10, MYL12B, MYOF, NACC1, NAPA, NDUFAF2, NDUFB11, NDUFB3, NELFE, NFKB2, NFU1, NHERF1, NME1, NOLC1, NOP10, NOP2, NOSIP, NQO1, NSA2, NUCB1, NUCB2, NUMA1, NUP35, NUSAP1, OCIAD1, OCIAD2, OXA1L, P4HB, PABPC4, PAWR, PCK2, PCLAF, PGAM5, PHF5A, PHF6, PKP2, PLAA, PLEKHA5, PLOD1, PML, PODXL, POGZ, POLR1E, POLR1F, POLR1G, POLR2I, PPP4R1, PRDX1, PRDX2, PRDX4, PRKCSH, PROCR, PRRC2C, PSEN1, PSIP1, PSMD6, PYM1, RAB3B, RALY, RBBP5, RBBP6, RBM15, RBM17, RBM25, RBM4, RBPMS2, RCN2, REXO4, RHOG, RIDA, RPL19, RPL23A, RPL26, RPL26L1, RPL27A, RPL28, RPL29, RPL31, RPL32, RPL34, RPL35, RPL35A, RPL6, RPS11, RPS14, RPS16, RPS18, RPS19, RPS25, RPS27, RPS29, RPS9, RRAS2, RRBP1, RRP1B, RSRC2, RTCB, RTN4, SAFB2, SCO2, SDC2, SEC61B, SEC62, SEPTIN9, SERPINH1, SF3B2, SF3B5, SLC25A16, SLC7A5, SLTM, SMARCA1, SMARCD1, SNAP23, SNCA, SNRNP70, SNRPF, SPCS3, SPECC1, SPECC1L, SPOUT1, SPTBN2, SQSTM1, SRRM2, SRRT, SRSF3, SRSF6, SRSF9, STAM, STX3, SUGT1, SUMO1, TAF15, TBCA, TBCB, TBL2, TCEA1, TCOF1, TECR, THRAP3, TIMCC, TJP2, TMA7, TMCO1, TMED10, TMSB4X, TMX1, TOMM6, TP53, TP53BP1, TPM1, TPM4, TRIP12, TRIR, TXNDC5, TXNRD1, UBQLN2, VIM, WDR33, WDR74, WDR76, XRCC1, YBX3, ZC3H11A, ZC3H13, ZNF428, ZNF512, ZRANB2, ZYX

Column: 41467_2023_42342_MOESM7_ESM.xlsx-Pairwise_enriched_FDR_0_01-NAA30-KO_input_24
Caption: performed label-free quantitative (LFQ) proteomics on HAP1 WT and NatC KO cells. We identified **4**  Supplementary Data 4
Genes (24): AKR1C1, ANXA1, APOE, ARID3B, BCAM, CD2BP2, CISD2, ENDOG, EPN1, FLNC, G6PD, KRT18, LGALS1, LIN28A, MOV10, NQO1, PAWR, PCK2, RBPMS2, SCO2, SERPINH1, SPTBN2, SQSTM1, VIM

Column: 41467_2023_42342_MOESM7_ESM.xlsx-Pairwise_enriched_FDR_0_01-NAA35-KO_input_353
Caption: performed label-free quantitative (LFQ) proteomics on HAP1 WT and NatC KO cells. We identified **4**  Supplementary Data 4
Genes (345): ACBD3, ACIN1, ACSL3, ACTN1, ACTN4, AIP, AKAP12, AKAP8L, AKR1C1, ANXA1, APOE, APP, ARG2, ARID3A, ARID3B, ASF1B, ATF7IP, ATP1A1, ATP1B3, ATP5ME, ATXN2L, BASP1, BAX, BCAP31, BCLAF1, BICD2, BRK1, BST2, CALD1, CALR, CALU, CANX, CBX5, CCAR2, CCDC59, CCNB1, CD2BP2, CD59, CD99, CDC50A, CDH6, CELF2, CHAMP1, CHCHD4, CHD7, CHP1, CHTOP, CISD2, CKAP4, CLTA, CLTB, CNPY2, CNPY3, COA3, COMT, COPS5, COX17, COX20, COX4I1, COX6C, CPVL, CRNKL1, CSNK1E, CSNK2B, CSRP2, CTSD, CTSV, CWC15, CYCS, DBN1, DCAKD, DDX17, DDX46, DENR, DERL1, DHCR7, DKC1, DNAH9, DNAJC10, DNASE2, DPF2, DPM3, DSG2, DYNC1I2, DYNLL2, EBNA1BP2, EBP, EFHD2, EMC6, EMD, ENAH, ENDOG, ENO2, EPN1, ERAP1, ERG28, ERP29, EWSR1, FECH, FEN1, FLNC, FN1, FXR2, G6PD, GATAD2A, GCDH, GCSH, GGCT, GHITM, GNA13, GNAI2, GNAI3, GNB1, GNG10, GNG12, GOLGA2, GPC4, GPD2, GRB2, GRN, GRPEL1, GTSF1, HACD3, HCLS1, HDGFL2, HINT2, HMGA1, HPSE, HSPE1, IGF2BP1, ILF3, INA, ISY1, ITGB1, ITM2B, IWS1, JAM3, KCTD5, KHDRBS1, KIF1A, KNOP1, KRAS, KRI1, KRT18, KTN1, LAMC1, LAMP1, LAMTOR1, LAMTOR4, LBR, LGALS1, LGALS3BP, LIMA1, LIN28A, LMF2, LMNA, LMNB1, LMNB2, LRPAP1, LRRC59, MAD1L1, MARCKS, MAVS, MAX, MAZ, MDK, MESD, METAP2, MFAP1, MFN2, MLEC, MOV10, MPDU1, MRPS5, MRPS7, MTDH, MYDGF, MYH10, MYL12B, MYOF, NACC1, NAPA, NDUFAF2, NDUFB11, NDUFB3, NELFE, NFKB2, NFU1, NHERF1, NME1, NOLC1, NOP10, NOP2, NOSIP, NQO1, NSA2, NUCB1, NUCB2, NUMA1, NUP35, NUSAP1, OCIAD1, OCIAD2, OXA1L, P4HB, PABPC4, PAWR, PCK2, PCLAF, PGAM5, PHF5A, PHF6, PKP2, PLAA, PLEKHA5, PLOD1, PML, PODXL, POGZ, POLR1E, POLR1F, POLR1G, POLR2I, PPP4R1, PRDX1, PRDX2, PRDX4, PRKCSH, PROCR, PRRC2C, PSEN1, PSIP1, PSMD6, PYM1, RAB3B, RALY, RBBP5, RBBP6, RBM15, RBM17, RBM25, RBM4, RBPMS2, RCN2, REXO4, RHOG, RIDA, RPL19, RPL23A, RPL26, RPL26L1, RPL27A, RPL28, RPL29, RPL31, RPL32, RPL34, RPL35, RPL35A, RPL6, RPS11, RPS14, RPS16, RPS18, RPS19, RPS25, RPS27, RPS29, RPS9, RRAS2, RRBP1, RRP1B, RSRC2, RTCB, RTN4, SAFB2, SCO2, SDC2, SEC61B, SEC62, SEPTIN9, SERPINH1, SF3B2, SF3B5, SLC25A16, SLC7A5, SLTM, SMARCA1, SMARCD1, SNAP23, SNCA, SNRNP70, SNRPF, SPCS3, SPECC1, SPECC1L, SPOUT1, SPTBN2, SQSTM1, SRRM2, SRRT, SRSF3, SRSF6, SRSF9, STAM, STX3, SUGT1, SUMO1, TAF15, TBCA, TBCB, TBL2, TCEA1, TCOF1, TECR, THRAP3, TIMCC, TJP2, TMA7, TMCO1, TMED10, TMSB4X, TMX1, TOMM6, TP53, TP53BP1, TPM1, TPM4, TRIP12, TRIR, TXNDC5, TXNRD1, UBQLN2, VIM, WDR33, WDR74, WDR76, XRCC1, YBX3, ZC3H11A, ZC3H13, ZNF428, ZNF512, ZRANB2, ZYX

Column: 41467_2023_42342_MOESM7_ESM.xlsx-Pairwise_enriched_FDR_0_01-NAA38-KO_input_19
Caption: performed label-free quantitative (LFQ) proteomics on HAP1 WT and NatC KO cells. We identified **4**  Supplementary Data 4
Genes (19): AKR1C1, BCAM, CAV1, CD2BP2, CDH6, CTSD, FLNC, G6PD, HINT2, KRT18, LGALS1, MYOF, PCK2, PROCR, RTN4, SNCA, SPTBN2, SQSTM1, VIM

Column: 41467_2023_42342_MOESM7_ESM.xlsx-Pairwise_enriched_FDR_0_01-Shared_10_NAA30-KO_NAA35-KO_NAA38-KO
Caption: performed label-free quantitative (LFQ) proteomics on HAP1 WT and NatC KO cells. We identified **4**  Supplementary Data 4
Genes (10): AKR1C1, CD2BP2, FLNC, G6PD, KRT18, LGALS1, PCK2, SPTBN2, SQSTM1, VIM

Column: 41467_2023_42342_MOESM7_ESM.xlsx-Pairwise_enriched_FDR_0_01-Shared_13_NAA30-KO_NAA35-KO
Caption: performed label-free quantitative (LFQ) proteomics on HAP1 WT and NatC KO cells. We identified **4**  Supplementary Data 4
Genes (13): ANXA1, APOE, ARID3B, CISD2, ENDOG, EPN1, LIN28A, MOV10, NQO1, PAWR, RBPMS2, SCO2, SERPINH1

Column: 41467_2023_42342_MOESM7_ESM.xlsx-Pairwise_enriched_FDR_0_01-Shared_7_NAA35-KO_NAA38-KO
Caption: performed label-free quantitative (LFQ) proteomics on HAP1 WT and NatC KO cells. We identified **4**  Supplementary Data 4
Genes (7): CDH6, CTSD, HINT2, MYOF, PROCR, RTN4, SNCA

Column: 41467_2023_42342_MOESM7_ESM.xlsx-Pairwise_depleted_FDR_0_01-Gene_name; 41467_2023_42342_MOESM7_ESM.xlsx-Pairwise_depleted_FDR_0_01-NatC_KO_input_606; 41467_2023_42342_MOESM7_ESM.xlsx-Shared_ANOVA_and_Pairwise-Pairwise_FDR_0_01_depleted_606
Caption: performed label-free quantitative (LFQ) proteomics on HAP1 WT and NatC KO cells. We identified **4**  Supplementary Data 4
Genes (592): AARS1, AARS2, AASDHPPT, AASS, ABCC4, ABCE1, ACADS, ACAT2, ACOT13, ACOX1, ACSL4, ACTL8, ACTR3, ADK, ADSL, AGL, AIMP2, AK2, AK3, AKAP8, AKR7A2, ALDH18A1, ALDH1A2, ALDH7A1, ALDH9A1, ALG8, ANAPC1, ANK2, ANKFY1, ANP32E, AP1B1, APRT, AQR, ARF1, ARHGDIA, ARL1, ARMC1, ARMC6, ARPC1A, ATAD1, ATAD2, ATL3, ATP2B4, ATP2C1, ATP5F1B, ATP5F1C, ATP5F1D, ATPAF1, BAG5, BCAT1, BCS1L, BLMH, BMS1, BOLA2, BPNT2, BTF3, BUB1B, C1QBP, C8orf82, CA2, CAD, CAND1, CAPN1, CAPNS1, CAPRIN1, CAPZA1, CARHSP1, CARM1, CARS1, CARS2, CASK, CCNH, CCT6A, CCT7, CD109, CD70, CDC73, CDCA2, CDK12, CDS2, CENPP, CGAS, CHRAC1, CIT, CKB, CLIC4, CLNS1A, CLPB, CMPK1, CNDP2, CNNM3, COMMD4, COPG1, COPS4, COPS7A, COPS8, CORO1A, CORO1C, COX7A2, COX7A2L, CPD, CPSF2, CPT1A, CPT2, CRKL, CSE1L, CSTF1, CSTF3, CTBP1, CTH, CTPS1, CTSC, CUL1, CUTA, CYP2S1, CYP51A1, DARS2, DAZAP1, DCPS, DCXR, DDX10, DDX18, DDX20, DDX31, DDX3X, DDX50, DDX56, DEGS1, DHTKD1, DHX9, DIAPH1, DIMT1, DIS3, DLAT, DLST, DNAAF5, DNAJC11, DNAJC19, DNM1L, DPH5, DPP3, DPYSL2, DPYSL5, DR1, DSTN, DUSP9, DUT, EARS2, ECH1, ECI1, ECPAS, EDC3, EEF1A2, EEF1B2, EEF2, EIF2B3, EIF3B, EIF3D, ELAC2, ELOA, ELP1, ENO1, EPB41L5, EPPK1, EPRS1, ERBIN, ESD, ETF1, ETHE1, ETNK1, EXOSC2, EXOSC5, FABP5, FAR1, FARSA, FASN, FASTKD4, FASTKD5, FBL, FH, FKBP1A, FKBP5, FKBP9, FLAD1, FMR1, FSCN1, FTO, GALNT2, GART, GATB, GBF1, GCN1, GFM1, GIGYF2, GIT1, GLO1, GLRX3, GLS, GM2A, GMPS, GNA11, GNPAT, GNPDA1, GOLPH3, GOPC, GPI, GRSF1, GTF2E2, GTF2F2, GTF2H4, GTF3C2, GTF3C4, H1-10, H4C1, HACL1, HACL2, HADH, HDAC6, HDHD5, HEATR1, HECTD1, HERC1, HINT1, HIP1, HK1, HK2, HLA-A, HLA-C, HLTF, HMGB3, HMGCS1, HNRNPDL, HNRNPF, HNRNPH2, HPRT1, HSD17B4, HSPA14, HSPB1, HSPD1, HTRA2, HYPK, IARS2, IFI16, IFI30, IMMT, IMPDH2, INF2, INTS3, INTS4, IPO11, IPO4, IPO5, IPO7, IPO8, IPO9, IQGAP2, IQGAP3, ISOC1, ISOC2, ITPA, IVD, JPT1, KDM2A, KIAA2013, KIF11, KPNA1, KPNA4, KTI12, L2HGDH, LAP3, LARS1, LARS2, LCLAT1, LDHA, LDHB, LIG1, LRRC47, LSM7, LTA4H, LUC7L, LYPLA1, MACROH2A1, MACROH2A2, MAP1S, MAP2K1, MARS2, MAT2A, MAT2B, MBNL1, MCCC2, MCM3AP, MCMBP, MCTS1, MDN1, ME2, MED1, MED25, MEMO1, METTL15, MINPP1, MIPEP, MMS19, MMUT, MPHOSPH10, MRM3, MRPL10, MRPL14, MRPL2, MRPL21, MRPL3, MRPL37, MRPL4, MRPL44, MRPL46, MRPS30, MSH2, MT-CO1, MT-CO2, MT-ND2, MT-ND5, MTFP1, MTHFD1, MTOR, MTPN, MTREX, MTX2, MVK, NAMPT, NCAPD2, NCAPH, NCBP1, NDC1, NDUFA10, NDUFA9, NDUFS1, NDUFS2, NDUFV1, NEDD8, NELFB, NHEJ1, NIBAN2, NIPSNAP1, NPEPPS, NT5C, NT5DC2, NUBP2, NUDCD1, NUDT12, NUDT5, NUDT9, NUP107, NUP133, NUP37, NUTF2, OGA, OGDH, OGFOD1, OXSM, PABPC1, PABPN1, PAFAH1B1, PAFAH1B2, PAK1IP1, PAK2, PAK4, PARP1, PBK, PDCL3, PDE12, PDE8A, PDLIM1, PECR, PEPD, PFAS, PFDN2, PFKL, PFKP, PGK1, PGLS, PGM2, PHPT1, PI4KA, PIAS1, PIGS, PITRM1, PLCB3, PLCD1, PLEC, PM20D2, PNP, PNPT1, POLA2, POLD1, POLR1A, POLR1B, POLR2L, POLR3A, POR, POU5F1, PPA1, PPA2, PPAN, PPHLN1, PPIA, PPID, PPP1R10, PPP1R14B, PPP1R7, PPP2R1A, PPP2R1B, PPP2R2A, PPP4R3A, PPP6R3, PREP, PRKAR2A, PRODH, PRPF31, PRPS1, PRSS12, PSMB1, PSMB3, PSMD1, PSMG1, PTBP1, PTBP2, PTBP3, PTCD3, PTMS, PTPA, PUDP, PUS1, PWP1, PYCR1, PYCR2, PYGB, PYGL, RAB14, RAD21, RANBP2, RAP1GDS1, RARS2, RAVER1, RB1, RBBP4, RBM39, RBM5, RBM7, RBP1, RCC1, RETSAT, RIF1, RNF126, RNH1, RNPEP, ROBO1, RPA2, RPA3, RPL22, RPL22L1, RPL9, RPLP2, RPRD2, RPS15, RPS5, RRM2, RRP12, SAE1, SAMHD1, SAMM50, SAP18, SATB1, SATB2, SBNO1, SCAF4, SCCPDH, SCML2, SCRIB, SDF2L1, SEC23A, SEC24B, SEPHS1, SERPINB6, SERPINB9, SH3BGRL, SH3PXD2B, SHPK, SKIC8, SLC19A1, SLC25A15, SLC25A22, SLC25A24, SLC25A6, SLC27A2, SLC4A7, SLC7A3, SLK, SMARCB1, SNRPD1, SORD, SPC25, SPEN, SPTLC2, SRBD1, SREK1, SRI, SRM, SRP72, SSR4, STAG2, STAT3, STMN1, STRAP, SUCLG2, SYMPK, SYNCRIP, TAGLN2, TAMM41, TARS2, TBCD, TBCE, TFAP2C, THEM4, THOC5, TIA1, TIMM8A, TLN2, TM9SF3, TMED2, TMED5, TMEM126A, TMX3, TNPO1, TOMM40, TPP1, TRAP1, TRIM25, TRRAP, TSN, TSNAX, TTI1, TTLL12, TTYH3, TUBA1B, TUBA1C, TUBA4A, TUBB2B, TUBB3, TUBB4A, TXN, TXN2, TXNDC17, TXNRD2, UBA1, UBA6, UBE2A, UBE2K, UBE2M, UBE2O, UBE2S, UBE2T, UBE3A, UBQLN4, UBR4, UBR5, UBXN1, UCK2, UGGT1, UGP2, UQCRC1, UQCRC2, URB1, USP10, USP14, USP22, USP3, USP5, USP7, UTP25, VAC14, VARS1, VBP1, VDAC1, VPS29, WARS1, WARS2, WDR75, XPO1, XPO5, XRCC5, YARS2, YES1, ZC3H15

Column: 41467_2023_42342_MOESM7_ESM.xlsx-Pairwise_depleted_FDR_0_01-NAA30-KO_input_41
Caption: performed label-free quantitative (LFQ) proteomics on HAP1 WT and NatC KO cells. We identified **4**  Supplementary Data 4
Genes (40): ACADS, ACTL8, AGL, ALDH1A2, ALDH7A1, ANK2, ATAD1, CAPN1, CAPNS1, CD70, CKB, CORO1A, CPD, CYP2S1, DARS2, EPB41L5, EPPK1, ERBIN, FLAD1, H1-10, IFI16, INF2, ISOC1, MACROH2A1, PAK4, PGM2, PLCD1, PTBP2, RPL22L1, SATB1, SCML2, SERPINB9, SLC7A3, SORD, TBCE, TFAP2C, TUBA4A, TUBB3, UBE2S, WARS1

Column: 41467_2023_42342_MOESM7_ESM.xlsx-Pairwise_depleted_FDR_0_01-NAA35-KO_input_598
Caption: performed label-free quantitative (LFQ) proteomics on HAP1 WT and NatC KO cells. We identified **4**  Supplementary Data 4
Genes (584): AARS1, AARS2, AASDHPPT, AASS, ABCC4, ABCE1, ACADS, ACAT2, ACOT13, ACOX1, ACSL4, ACTL8, ACTR3, ADK, ADSL, AGL, AIMP2, AK2, AK3, AKAP8, AKR7A2, ALDH18A1, ALDH1A2, ALDH7A1, ALDH9A1, ALG8, ANAPC1, ANK2, ANKFY1, ANP32E, AP1B1, APRT, AQR, ARF1, ARHGDIA, ARL1, ARMC1, ARMC6, ARPC1A, ATAD1, ATAD2, ATL3, ATP2B4, ATP2C1, ATP5F1B, ATP5F1C, ATP5F1D, ATPAF1, BAG5, BCAT1, BCS1L, BLMH, BMS1, BOLA2, BPNT2, BTF3, BUB1B, C1QBP, C8orf82, CA2, CAD, CAND1, CAPNS1, CAPRIN1, CAPZA1, CARHSP1, CARM1, CARS1, CARS2, CASK, CCNH, CCT6A, CCT7, CD109, CD70, CDC73, CDCA2, CDK12, CDS2, CGAS, CHRAC1, CIT, CKB, CLIC4, CLNS1A, CLPB, CMPK1, CNDP2, CNNM3, COMMD4, COPG1, COPS4, COPS7A, COPS8, CORO1A, CORO1C, COX7A2, COX7A2L, CPSF2, CPT1A, CPT2, CRKL, CSE1L, CSTF1, CSTF3, CTBP1, CTH, CTPS1, CTSC, CUL1, CUTA, CYP2S1, CYP51A1, DARS2, DAZAP1, DCPS, DCXR, DDX10, DDX18, DDX20, DDX31, DDX3X, DDX50, DDX56, DEGS1, DHTKD1, DHX9, DIAPH1, DIMT1, DIS3, DLAT, DLST, DNAAF5, DNAJC11, DNAJC19, DNM1L, DPH5, DPP3, DPYSL2, DPYSL5, DR1, DSTN, DUSP9, DUT, EARS2, ECH1, ECI1, ECPAS, EDC3, EEF1A2, EEF1B2, EEF2, EIF2B3, EIF3B, EIF3D, ELAC2, ELOA, ELP1, ENO1, EPB41L5, EPPK1, EPRS1, ERBIN, ESD, ETF1, ETHE1, ETNK1, EXOSC2, EXOSC5, FAR1, FARSA, FASN, FASTKD4, FASTKD5, FBL, FH, FKBP1A, FKBP5, FKBP9, FLAD1, FMR1, FSCN1, FTO, GALNT2, GART, GATB, GBF1, GCN1, GFM1, GIGYF2, GIT1, GLO1, GLRX3, GLS, GM2A, GMPS, GNA11, GNPAT, GNPDA1, GOLPH3, GOPC, GPI, GRSF1, GTF2E2, GTF2F2, GTF2H4, GTF3C2, GTF3C4, H1-10, H4C1, HACL1, HACL2, HADH, HDAC6, HDHD5, HEATR1, HECTD1, HERC1, HINT1, HIP1, HK1, HK2, HLA-A, HLA-C, HLTF, HMGB3, HMGCS1, HNRNPDL, HNRNPF, HNRNPH2, HPRT1, HSD17B4, HSPA14, HSPB1, HSPD1, HTRA2, HYPK, IARS2, IFI16, IFI30, IMMT, IMPDH2, INF2, INTS3, INTS4, IPO11, IPO4, IPO5, IPO7, IPO8, IPO9, IQGAP2, IQGAP3, ISOC1, ISOC2, ITPA, IVD, JPT1, KDM2A, KIAA2013, KIF11, KPNA1, KPNA4, KTI12, L2HGDH, LAP3, LARS1, LARS2, LCLAT1, LDHA, LDHB, LIG1, LRRC47, LSM7, LTA4H, LUC7L, LYPLA1, MACROH2A1, MACROH2A2, MAP1S, MAP2K1, MARS2, MAT2A, MAT2B, MBNL1, MCCC2, MCM3AP, MCMBP, MCTS1, MDN1, ME2, MED1, MED25, MEMO1, METTL15, MINPP1, MIPEP, MMS19, MMUT, MPHOSPH10, MRM3, MRPL10, MRPL14, MRPL2, MRPL21, MRPL3, MRPL37, MRPL4, MRPL44, MRPL46, MRPS30, MSH2, MT-CO1, MT-CO2, MT-ND2, MT-ND5, MTFP1, MTHFD1, MTOR, MTPN, MTREX, MTX2, MVK, NAMPT, NCAPD2, NCAPH, NCBP1, NDC1, NDUFA10, NDUFA9, NDUFS1, NDUFS2, NDUFV1, NEDD8, NELFB, NHEJ1, NIBAN2, NIPSNAP1, NPEPPS, NT5C, NT5DC2, NUBP2, NUDCD1, NUDT12, NUDT5, NUDT9, NUP107, NUP133, NUP37, NUTF2, OGA, OGDH, OGFOD1, OXSM, PABPC1, PABPN1, PAFAH1B1, PAFAH1B2, PAK1IP1, PAK2, PAK4, PARP1, PBK, PDCL3, PDE12, PDE8A, PDLIM1, PECR, PEPD, PFAS, PFDN2, PFKL, PFKP, PGK1, PGLS, PGM2, PHPT1, PI4KA, PIGS, PITRM1, PLCB3, PLCD1, PLEC, PM20D2, PNP, PNPT1, POLA2, POLD1, POLR1A, POLR1B, POLR2L, POLR3A, POR, POU5F1, PPA1, PPA2, PPAN, PPHLN1, PPIA, PPID, PPP1R10, PPP1R14B, PPP1R7, PPP2R1A, PPP2R1B, PPP2R2A, PPP4R3A, PPP6R3, PREP, PRKAR2A, PRODH, PRPF31, PRPS1, PRSS12, PSMB1, PSMB3, PSMD1, PSMG1, PTBP1, PTBP2, PTBP3, PTCD3, PTMS, PTPA, PUDP, PUS1, PWP1, PYCR1, PYCR2, PYGB, PYGL, RAB14, RAD21, RANBP2, RAP1GDS1, RARS2, RAVER1, RB1, RBBP4, RBM39, RBM5, RBM7, RBP1, RCC1, RETSAT, RIF1, RNF126, RNH1, RNPEP, ROBO1, RPA2, RPA3, RPL22, RPL22L1, RPL9, RPLP2, RPRD2, RPS15, RPS5, RRM2, RRP12, SAE1, SAMHD1, SAMM50, SAP18, SATB1, SATB2, SBNO1, SCAF4, SCCPDH, SCML2, SCRIB, SDF2L1, SEC23A, SEC24B, SEPHS1, SERPINB6, SH3BGRL, SH3PXD2B, SHPK, SKIC8, SLC19A1, SLC25A15, SLC25A22, SLC25A24, SLC25A6, SLC27A2, SLC4A7, SLC7A3, SLK, SMARCB1, SNRPD1, SORD, SPC25, SPEN, SPTLC2, SRBD1, SREK1, SRI, SRM, SRP72, SSR4, STAG2, STAT3, STMN1, STRAP, SUCLG2, SYMPK, SYNCRIP, TAGLN2, TAMM41, TARS2, TBCD, TBCE, TFAP2C, THEM4, THOC5, TIA1, TIMM8A, TLN2, TM9SF3, TMED2, TMED5, TMEM126A, TMX3, TNPO1, TOMM40, TPP1, TRAP1, TRIM25, TRRAP, TSN, TSNAX, TTI1, TTLL12, TTYH3, TUBA1B, TUBA1C, TUBA4A, TUBB2B, TUBB3, TUBB4A, TXN, TXN2, TXNRD2, UBA1, UBA6, UBE2A, UBE2K, UBE2M, UBE2S, UBE2T, UBE3A, UBQLN4, UBR4, UBR5, UBXN1, UCK2, UGGT1, UGP2, UQCRC1, UQCRC2, URB1, USP10, USP14, USP22, USP3, USP5, USP7, UTP25, VAC14, VARS1, VBP1, VDAC1, VPS29, WARS1, WARS2, WDR75, XPO1, XPO5, XRCC5, YARS2, YES1, ZC3H15
